Paper: PMC12707363
Gene lists read by software from the paper's tables and supplementary files (Rummagene). Names were converted to human gene symbols, whatever the organism studied; row order is not kept.

Column: ANIE-64-e202515821-s001.pdf-0-Unnamed_0
Genes (11): RPS13 RPS15 RPS16 RPS17 RPS18 RPS19 RPS20 RPS21 RPS23 RPS24 RPS5
